Paper: PMC11065689 (part 2 of 3)
Gene lists read by software from the paper's tables and supplementary files (Rummagene). Names were converted to human gene symbols, whatever the organism studied; row order is not kept.

Column: 41590_2024_1814_MOESM9_ESM.xlsx-brown-Gene; 41590_2024_1814_MOESM9_ESM.xlsx-brown-Ensembl_ID
Genes (1659): PTGR2, PLAC8, PAIP2B, MEST, DHRS9, PTPRR, ELAPOR2, CYP4B1, NAT2, GCNT1, CREB3L3, AP3S2, CLYBL, ABHD5, CCDC183, PITX2, NEXMIF, NCKAP5, VWA3B, ALDH7A1, ROS1, GAL3ST1, SPINK2, SPATA24, HNRNPH3, KCTD4, UGT2B15, CDC50B, GRM3, RAC3, MVP, RAVER2, NBPF1, ZDHHC23, CHPT1, WIPF3, KIFAP3, SLC17A8, GATA5, TNNC2, ACOT8, LPA, KCNJ16, TRIM58, PRR15L, MATN2, CDHR1, PELI2, GSTO2, OCLN, SMIM31, STBD1, HIBCH, CPA6, GDPD3, AGMO, LRP4, NOX1, CSNK2A3, ENO4, MAB21L3, RNF138, PLCB4, UGT1A7, HEPACAM2, VWC2, ADGB, KLRC3, USP30, LETM1, DAO, CA8, ERLN, FADS6, C17orf113, SERPINA7, SOWAHC, KRT14, NPY5R, CATSPERT, MRO, FGFR2, NBPF6, DNAI4, GLP2R, TUBAL3, TMEM116, TMEM120A, GCNT3, SLC2A13, TUFT1, SYTL5, STOML3, BMP3, ATP13A4, SPMIP4, MYH15, SLC27A4, FAM47E, GPR160, SLC13A1, RNF128, CHGA, YBEY, EFNA5, FKBP1B, TFRC, GPR39, GPD2, DBNDD2, RIMKLA, HMGCR, G6PC2, CPT2, MNX1, CCNG2, CDC14A, SLC26A7, NET1, CES2, APPL2, CYP19A1, HPGD, TP53I3, SLC16A1, RELL1, PKDCC, MLF1, CLCN3, PER3, OASL, PUDP, FAT2, STOX1, CCDC28A, KLK1, HHLA2, PBLD, AK3, MEGF10, NEK3, ARL14, GMFB, AKAP9, SEMA5A, TMEM65, ECH1, LRRC31, OR2B2, B4GALNT2, FABP5, PMM1, NEURL1B, LNX1, CBS, FDX1, PLAC1, SDCBP2, THRB, TREH, CLDN8, DPP10, NR3C2, SDHD, CHRFAM7A, MESP2, FANK1, ZSCAN31, GRIA3, RAB27A, PPP1R1C, HNF4G, C3orf85, GOT1, PRXL2A, ZNF727, IQCM, NUDT12, SLC17A1, ANKRD40CL, RNF152, SPPL2A, PLPP1, MPST, F2RL1, PDE3A, AMN, NIPSNAP3A, B3GNT8, SH3YL1, GSTM4, BCL2L10, HHIP, PAFAH2, TDP2, SSTR1, UGT1A10, FAM135B, LUZP2, PKHD1, MGAT4B, SLC26A3, CCDC68, SLC51A, PDE6A, VSTM2A, UGT8, CCDC110, OR14K1, USH2A, ZNF91, DGAT1, GPAT3, SRI, TMEM38B, SLC26A2, HIGD2A, CYP2C8, C8G, KCNB2, ANO5, KLHDC9, GCLM, ABHD6, PRODH, HAVCR1, TMEM171, DNAJC22, TINCR, OR10G6, ENTPD5, GNGT1, SATL1, BBC3, CRYBB2, BCL2L11, CA7, CNGA1, BPNT1, SLC9C2, URAD, PRLR, KRT12, BAMBI, MYOM2, IHH, HSD17B11, FAM110C, G6PC1, MXD1, FXYD3, TINAG, EXPH5, LRRC19, GSG1L, BCO2, ARHGEF35, SERPINA6, TNFSF10, MTMR11, CBLN1, SLC22A4, SSTR2, BCL2L14, SYTL2, SLC17A4, SECTM1, GJB1, TMEM177, ATP1B1, ENPEP, PAQR5, CD2AP, WFDC10B, ADH4, FXYD1, ANXA13, REP15, SLC25A41, VAV3, MTMR8, MRPL34, TCP11L2, CMTM4, NR1H4, ZNF768, ZNF837, IFNGR2, C1QL3, ABCA10, KIF16B, RBKS, CNTN4, EHF, NDRG2, GDPD1, AGMAT, TMED6, AZIN2, CNKSR3, EQTN, TAS2R38, HKDC1, C1D, PROC, CGN, PLEKHB2, SLC49A4, SLC44A5, EXD1, MT1A, APOB, PXMP2, SYTL4, GGH, ATP13A5, PLIN2, NOBOX, NOSTRIN, CEACAM1, GLTPD2, PKIB, TMEM132D, CEBPA, NDST3, SLC5A7, JUN, RNF5, SIPA1L2, C14orf180, P2RY1, GNE, HNRNPA1L3, PRAP1, GRAMD4, NHEJ1, MPZL3, MT1H, KCNJ2, GOLPH3L, VLDLR, CEACAM7, IDH3A, PLCE1, RSAD2, NAT1, PNPLA4, KLHL31, AKR7A3, MT1F, DDX60, KCTD5, PRKG2, TRABD2A, ARHGDIG, PRSS3, B3GNT5, FRZB, SPMIP5, DEPTOR, UGT1A4, ERICH5, AUH, OR4D5, NECTIN3, TMPRSS2, CCZ1, DMRTA1, SLC30A2, CSMD3, FAM81A, SEMA6D, TMIGD1, PLCH1, SLC46A3, MOGAT3, PRR5L, ADGRV1, PANK3, DPP4, SLC39A4, GP2, RPS6KA6, ACADM, C10orf67, GHR, CDKL1, C6orf141, TCEAL9, MEIOB, HSD3B1, LDHAL6B, PKP3, ETNK1, SLC9A2, SELENOP, TRIM36, ATP6V0D2, AMY2B, WNT11, C6, HYAL4, ACVR1B, TRPC7, RDH5, FSTL4, S100A10, ASAH2, ZSWIM5, CHKA, NTS, SLC32A1, XK, KISS1, TIGD6, FAM107B, GNG12, TBPL2, PNPLA1, SEZ6L, PGCKA1, OR6M1, KRTAP4-1, TMEM252, FTCDNL1, EAPP, PTK6, RSPH1, AKR1E2, ELL3, ANKS4B, MPV17L, AP1AR, MOB3B, ZP2, CHN2, CLCA4, RETNLB, ABCB1, LHFPL4, NQO1, TMPRSS11E, SOWAHB, ANO9, PLAAT2, PPP1R3B, AKAP7, KHK, TEF, ACOX2, PTPN3, UGT2A3, BTBD3, CYP3A4, TLE6, TMEM238L, LRIT2, CYP4F8, KBTBD12, PNLIPRP1, LNX2, NXPE4, ZNF714, PPFIA3, RNASE3, MBNL3, GLIPR2, C6orf52, DNAAF11, GDPD2, CFAP95, AKR1C2, ASPG, CA13, MAGI1, CCDC122, RBM20, ASB15, MTM1, GOLT1A, GABRA2, MPZL2, TPH1, DCXR, BKGD, FRRS1, PRSS12, SEMA3E, MKRN1, MYEF2, ASB4, NPNT, ABHD3, OTOP2, PDZD9, MYOM1, FABP1, SPTSSA, ZNF492, CHRNA5, CIMAP2, SDSL, LSMEM1, CHST9, PEX11A, TACR3, TMEM98, MGST1, MGAT4A, KCNK10, PROM1, GAS2L3, ANPEP, PCSK5, NAPRT, TMEM53, TLDC2, RNF125, MKRN2OS, SOSTDC1, RSPH14, SFXN1, TMEM236, TNNI3K, EMX1, NUDT4B, TSPAN12, LCN15, CAB39, MT1E, ENPP1, EFNA1, AGXT, AKR1B10, PRDX6, MB, SACK1B, FBP1, ZG16, SCN9A, ABCA8, CHRM5, ERBB4, SMIM24, BDKRB1, KRTAP5-10, KCNS3, PKLR, EDN3, SLC41A2, HAS3, IL17RB, GALNT3, MYO5B, ESRRG, HADH, PINK1, NHERF4, KRT39, LLGL2, ACAT1, PGM1, SLC9A3, PLCD1, MYZAP, SLITRK6, LGI3, BEST4, RIPK4, SLITRK3, PPP1R14C, TMEM174, MBOAT2, AK7, CCL28, LGALS2, ASPA, GCG, GALNT5, STON2, NAALADL2, SLC4A9, SLC10A2, CD177, DHDH, IPMK, SLC39A12, SLC5A12, DNAH7, GALNT13, HOXA5, LGALS4, ABHD4, SSUH2, AIFM3, SPTLC3, SLC39A5, TFF3, SMIM14, DRC10, ELOVL7, ACADS, MAOB, EIF4EBP2, IQGAP2, SLC6A4, CHRNA1, GLTP, C6orf163, DERA, PPP1R14D, DCDC2, SPTSSB, BTNL8, CRABP1, SLC20A2, DEFB1, GUCA2A, VIT, AGXT2, TMEM139, CEACAM18, A1CF, NGEF, CDS1, BEST3, SNX30, IMPA2, EDIL3, SPIB, TMEM59, IDH1, SDR42E1, PDZK1, TMEM37, PCK1, PTPRH, RAB6B, ZNF821, EDA, PRELID2, MACROD1, TGFBR3L, UGT2B10, CSTB, SH3BGRL2, HSPA1B, SLC10A5, MS4A8, PHYHIP, GRAMD2B, SERF1B, KCTD9, CNTN3, ATP2C2, CCDC175, RBBP8NL, CHMP4B, FAM9C, CCNG1, TRIM31, CTH, NDFIP2, CDH17, KLHL24, SH3D19, SLC25A6, TEX55, NR1I2, QPRT, CEACAM8, DGAT2L6, FLVCR2, KRCC1, GRID2, FLVCR1, SGK1, SLC20A1, MAL2, SAMD13, PDE5A, NAGS, NWD2, ADGRA3, TEX35, CCDC9B, CRIPTO, RND3, OSBPL1A, C5orf63, GDA, ABO, STYK1, ZNF124, SCEL, RXFP4, ANGPTL3, DQX1, NAALADL1, CYP2B6, APOBEC1, CLCN2, CLDN23, P2RY4, VILL, PHLPP2, ZC3H12C, SDHC, SLC6A18, KLHL32, NDRG1, KLRC1, SPMIP6, P2RX4, HSD17B3, SACK1F, GRB14, RMDN2, VIPR1, HADHA, HSD17B2, SNX7, PPP2R3A, TAF13, CAPN2, MESP1, ATP23, ADGRF4, DOLPP1, ZIC1, LGI4, SUCLG2, SH3GL2, AKAP5, USP53, DNAH3, CCDC171, SLC36A1, SLC30A10, SLCO4C1, HTATIP2, FYB2, ARHGAP42, SLC1A1, SERPINA11, AVPI1, SPACA3, B3GALT5, AQP12A, HGD, C11orf86, SLC19A3, JOSD1, ANKRD9, CTSV, ZBTB10, TMEM63C, HPDL, CASD1, DUSP21, SLC45A2, ARHGAP36, C12orf56, TTC38, ZNF682, METRN, TGFA, RALGPS1, MYLK, NT5C3A, SPIRE2, IGSF23, HMGB3, ATOH7, HSBP1L1, DEPDC7, SCUBE2, DLD, CRB3, NPY, UGP2, MS4A12, UBXN10, GGT1, PRSS58, TJP3, HTR3C, HOXD3, GSTA1, BMP5, IL10RB, BEX2, NR1D2, SEC23A, ISM2, RIDA, TESK2, COX5A, SATB2, MYBPC1, HADHB, RETREG1, KRT40, BDKRB2, LGSN, SLC44A1, HCCS, KCNV1, ENTPD8, FZD5, XPNPEP2, CAPN13, NCEH1, SLC4A4, AKAP19, ACVR1C, SLC37A2, ALDH1A1, CRYBG2, HSD17B13, ENDOD1, PXMP4, SULT1A1, SGK2, TESMIN, PPP1R36, AVIL, TSPAN8, MAEL, AKR7L, UGT1A6, HSD3B2, SLCO1C1, TMEM45B, TEKT5, SLC35G1, ATP2B1, OR6T1, PLA2G10, IGFL2, NPY1R, KCNK5, CROT, NAT8, CDC42EP5, RIOK3, OVOL2, MRLN, PTGR1, ACSL5, IGFBP2, LHX4, DECR1, TSTD1, MCOLN3, GLYCTK, TRPM4, SLC52A1, UBE2A, OR10G4, GPX4, ACSM1, MTARC2, POR, EZR, C9orf40, ABCG1, LIPC, PATJ, DNAH6, HES5, MYPN, NDUFA5, ADRA1B, PLA2G12B, MOCS1, HTR4, VWA5A, MXI1, SYN3, PLS1, PLD1, ZNF311, GCOM1, POU2AF3, FSIP2, GLRA2, ST18, CCDC158, PIP5K1B, EPB41L3, OR1C1, ADGRG4, LRRC3B, SEPTIN12, SULT1E1, GALNT7, DOC2A, SLC3A1, GULP1, HNRNPA1, LITAF, KBTBD13, TLCD2, BRINP2, ANKFN1, AGPAT2, SULT2A1, SPATA25, CYP2C9, ADAP1, SLC5A11, SEPHS2, GUCY2C, GCNT4, CEP70, NT5E, PEX26, SLC15A5, PFKFB2, INSYN2A, HNMT, DACT2, MACC1, UGDH, ROPN1, ACOT1, TRANK1, NEURL3, CIPC, SPATA31C2, MOBP, CFTR, OTOP3, XKRX, FUCA1, ARSL, TM6SF2, PTGDR2, DDAH2, EFCAB5, ACOX1, HSPA1A, GNRH1, ANKRD62, GRTP1, SLC9C1, HHATL, POU2AF2, CSMD1, TMBIM4, MAPK6, PKDREJ, HMGA2, CDH1, GALM, MUC13, ACSF2, CLSTN2, POF1B, NUDT7, SPINT2, SOCS6, LRRC75A, ABAT, AKR1B15, EYS, CAT, KCNK1, CYP2J2, TMEM141, ASB11, DRD5, DDO, DAPK2, HOOK2, BRINP3, TMCC3, ABHD11, KCNG3, BPHL, LIMA1, EMP1, PPARG, NAAA, SLC25A5, SVOPL, CHP2, FOXA3, SCT, TAT, RHOU, FMO4, SLC27A2, TEX101, SFXN5, PDLIM1, RHBDL2, BNIP5, GPRC5D, PFN2, ACER2, GRIK2, PLEKHG6, CDKN2B, HOXD4, SPATS2L, TCEA3, INSR, SNTN, WASL, IMPG1, CELA3A, KCNMB2, SAMD12, USH1C, TTPA, LRP12, ACOT2, FABP2, CHMP4C, CLDN15, TENT5A, AQP11, HPGDS, PRSS36, NPAP1, EGLN3, RAB11FIP1, C1orf210, ZNF813, DNAJC12, ABCA5, CDK20, TMT1B, OGDHL, CRYL1, HEBP1, NR1I3, HDAC11, MEP1A, GUCA2B, MMUT, IYD, SLC1A7, PDE8A, ABCG2, AFG3L2, CHMP2B, OR13G1, HOXD1, EGF, PEPD, ZNF429, OAT, RRAS2, PLA2G2F, OR8D4, CYP27A1, CPN1, EIF2S3B, NLRP9, SPINT1, MLIP, RCAN1, KCNIP4, LANCL3, SULT1A2, GPC3, DSG1, BRINP1, VIL1, LAMA1, ADTRP, SCP2, PGAP1, FPGT-TNNI3K, ACAA2, S100A14, ETFDH, FSD1L, POU1F1, MIPOL1, PPP1R9A, PTPRF, WSCD1, PEX6, BCL2L15, HMGCS2, SORL1, LGR4, C1QTNF9, IL1R2, TRPM6, IMPA1, SYT4, SLC25A20, SLC4A10, APOBEC3B, RASSF7, ALDH5A1, KLHL34, CHRNA7, ASAP3, SCIN, PIWIL2, GALNT12, GBA3, SPATA31C1, CRYBA2, LEFTY1, CENPV, FAM169A, EPDR1, CCDC13, CPM, ZNF256, CA12, MPP7, MTARC1, FAM151A, SETD9, TMEM220, ABRACL, SLC35D1, NBEAL1, CA1, CNTFR, ASXL3, NHERF1, TMEM144, ADCY6, OSBPL6, RUNDC3B, GPD1L, MAGI3, RAG1, ACOT4, KLKB1, SLC22A16, VWDE, OPN3, SYT13, TOM1L1, MROH7, SLC25A24, SYT10, RETSAT, TMEM38A, FRYL, PERP, FSIP1, ARHGEF37, NCMAP, SPHKAP, GCNT2, TSPAN13, AMACR, KLHL13, ABHD17C, PAG1, CYP3A5, CASR, DRICH1, NEU4, NTRK2, ANKDD1B, ZNF471, MYB, PALS1, C1orf115, PLPP2, IL20RA, ANK3, MPPED1, CFDP1, AKAP1, RNF103, UQCRC2, OR56B4, DSC2, TEX11, PPEF2, CYP4F2, FOXL3, SPRYD7, SCTR, MYO1A, GPR15LG, OTUD7A, GLB1L2, GNA11, OR10S1, HRK, FABP6, LMOD2, MORC1, LMX1A, DMC1, ZNF334, KRTAP5-5, AQP7, LRRC1, SMIM2, ST8SIA6, VEPH1, TSPAN15, BCL10, TNIK, KNG1, ARL4A, RBP2, FMO5, SLC22A5, MARVELD2, ZNF730, MS4A10, ZNF439, TMEM254, SLC23A3, KLF5, KRT18, ZNF385B, GPR143, SCAND3, OAS1, ZNF681, PPP2CB, MT3, TMEM238, SIAE, BICDL2, PTP4A1, PPP1CB, CWH43, SLC16A9, FCER1A, RRAGC, POU5F1B, ZNF165, NUDT15, BCAS1, ADAMTSL1, FOXP2, SOWAHA, GRIA2, PGRMC1, ACADSB, SLC15A1, CYP2C19, EXOC6B, EFHC2, FAM13A, PACRG, PPARGC1A, MYL12B, PLIN1, CCDC89, ZNF415, CASP7, TPRG1L, RASL11A, C7orf57, TMPRSS7, CASP6, LYPD6, ZNF711, UGT1A9, NXPE2, HSPA2, B4GALT5, ERBIN, CHADL, CMBL, KLRF2, FREM2, CKB, ASB13, SLC44A3, RFK, MT1M, NEO1, TLR3, RMND5A, ATP8B1, SERPINA10, GMNN, ACVR2A, SEMA3B, EDN2, VSIG10, C4orf33, BMP8B, FAR2, SLC2A14, ALDH1B1, CRYM, KRT19, ZMYND12, TTR, SAG, XYLB, KBTBD11, APOBEC4, WFDC13, ADAMTS19, EHHADH, USH1G, SMPDL3A, MEP1B, PRELID3B, PSD3, CSRNP3, DACH2, ZNF608, ATL1, ACOT13, DYRK2, CD9, ITPKA, AHCYL2, MRAP2, PEBP1, STMND1, FAM163B, IL6R, TRIM54, COXFA4L3, SI, SEC14L5, SLC25A33, TPMT, CA2, GPRC6A, STXBP6, RPL10L, DDT, CPA2, WDR72, PDCD4, ADCY10, MAP7D2, TSPAN6, CHDH, GTF2H2, SPECC1L, RAB17, CDHR3, PDK4, HES1, ACTL8, SPATA31E1, HSPD1, RHBDL1, OR6F1, SCG2, CLDN7, HPX, B4GALNT3, FAM3B, PHYH, CPT1A, MFAP3L, OR8D1, UGT2B17, FGF9, PM20D2, PECR, ADAM22, MAOA, GFER, STX19, VAMP8, LGALSL, FRRS1L, TAX1BP3, PPP1R14A, SLC14A2, NAPEPLD, ADORA2B, MPND, PAPSS2, CA10, C1QTNF8, SEMA3C, SCGB2A1, RAC1, FCAMR, LPCAT3, MGAM2, ANXA4, ACE2, COL9A1, GPRC5C, MARVELD3, LIPH, STK31, MTCH2, RILP, ITLN1, ACAA1, GSTA2, MRPL15, PTPRD, PARD6B, PLA2R1, FNIP2, NIPAL1, SLC35D2, GBP3, ZDHHC2, RAB27B, SPMIP10, ZNF793, PEX11G, TMEM170A, CATSPERG, MAP2K6, C8orf33, GXYLT2, KRTCAP3, ONECUT2, HSPB3, ZNF217, SUCLA2, H1-0, SMPDL3B, GSDMB, RAB9A, ESRRA, ASAH2B, ATP8A1, TNMD, PWWP3B, ADGRG7, ZNF726, AQP12B, ELOVL6, STRADB, GJB2, PUS10, TDRD7, ZNF90, LAMA3, ATP5F1B, GNAI1, SCGN, CAPN9, FRMD1, ARG2, ITGB6, TRIM15, WDR93, TMCO1, TMT1A, CCDC196, NOXA1, TTLL6, UGT1A8, MOGAT2, TLCD4, DNASE2B, MACROD2, MIER3, TRIM75, CYSTM1, DDC, TUSC1, LEAP2, FABP3, ALDH2, PTPRO, IL23R, TUBA1C, MCOLN2, DHRS7C, TSPAN1, SYBU, ANO10, MAB21L4, TNNI1, PRRG4, TINAGL1, NMNAT3, ME3, RAPGEFL1, CLCA2, AK4, EPB41L4B, TRAPPC6A, NDST4, NRG4, ZNF648, GIPC2, MBOAT1, ZNF57, GRM8, TTC22, CFAP144, FER1L6, SLC38A4, ALDH18A1, SCML2, HSDL2, KLRC2, PRR15, TRPV3, CLRN3, ZNF233, CBLN4, ALPI, BDH2, SLC6A19, CELA3B, SERF1A, KLK13, TMEM253, ADH1C, PANK1, BTC, OTC, IGSF5, ZFAND2A, OR2A4, SLC47A2, APOH, UNC13C, NAP1L2, DMRT2, TRHDE, AKR1C3, PACSIN2, DSG2, ENPP3, NEU1, PRKACB, PDE9A, SLC51B, LHFPL3, METRNL, PLPPR1, ANG, IGSF3, HAPLN1, SUGCT, KRT20, ZNF326, CA3, MIER1, RIMS2, ABCD3, C19orf33, NBPF4, BSG, NETO2, UGT1A1, MACIR, LAMB3, KHDRBS2, GK, IFNLR1, SH2D4A, ATP1B3, KCNG1, CAMK2N1, PDE4C, CYCS, KLK3, ZNF69, RFX6, AGR3, IGF2BP1, MAMDC2, TRPM8, CA4, FBP2, ZCCHC10, FCGRT, GRAMD1C, KLB, ACSS2, ACSM3, SMN2, TDRD5, CPNE8, SELENBP1, OIT3, PLOD2, SLC23A1, SLC35A3, ELAVL2, MT1G, LRRC66, KRT9, MT1X, ABCB11, HS3ST6, PRSS23, GRIN2A, CXADR, RHOC, NUPR2, UGT2B7, AGBL2, PRKN, SLC25A34, SLC39A2, ADH6, TMEM225, ZNF285, ZAR1, ADAM32, HMGN5, ANKRD45, GABRB2, PCCA, SLC9A4, SULT1B1, DIO3, BCO1, TMEM72, CLCA1, ABLIM2, THNSL2, RHOV, KLC4, RASEF, FOXO4, TMBIM1, ZNF704, CCDC152, ANO4, STPG2, FAM3D, ATP6V1D, CYP4F12, LTK, C1QTNF12, TSPAN3, KCNE2, MROH2A, BTNL3, GKN2, IRF6, NR5A2, ALDH6A1, SLC17A5, GABRB3, AQP8, HEPH, BMX, SSTR5, MMEL1, PON3, CYP2C18, HOOK1, C12orf75, EPHX2, TRMT9B

Column: 41590_2024_1814_MOESM9_ESM.xlsx-green_Myeloid-Gene
Genes (542): MMP25, MID1IP1, OR52K2, TMEM200A, G0S2, MCEMP1, EREG, BIK, MGAT2, CBR3, GRHL3, TECTB, MMP8, GOLGA7B, ADAMTS15, LRRC8A, AP1S3, MDK, CCDC170, LYN, PLAAT3, ASRGL1, DUSP5, SEMG2, MMP1, APIP, SYT5, DNAJB11, GPR42, FCAR, RTN2, CCDC167, ALDH3B1, CCL24, IL17A, PFKP, CRELD2, PRUNE2, CGREF1, GPR37, CTSB, SPHK1, CD44, GFUS, MTHFD2, CCDC60, HLA-A, CXCR1, IL22, PLEKHS1, STARD4, ENTPD7, PCSK1, DDX60L, PEA15, NME1, DSG4, TMEM217, TRIM29, UCN2, IFI27L2, PFKFB3, ITGAV, TNFAIP6, MMP3, PLA2G4E, CCL20, MANF, CD59, AGBL4, HELZ2, FAM20A, PHLDA2, AHR, LAMC2, ITLN2, LIPM, ALDOB, SCRT2, ANKRD22, CHAC1, PLLP, TM4SF4, TRIM47, DCC, REG1A, EIF5A2, AZGP1, SCD, ORM1, CSNK1A1L, FPR1, FBXO16, UNC5CL, GALNT2, ZMYND15, LBP, CARD6, TUBB2A, MEFV, SERPINB3, LATS2, SLC7A5, LDLR, UNC13D, MET, MMP14, TFF1, TLR4, IL13RA2, SMCO2, SSR4, ASS1, SAT1, ANXA3, HAPLN3, DSG3, LILRA5, SETD7, CTSE, PTGS2, RAB31, PF4, CSF2, MROH6, BCL6, S100A12, DGAT2, LIPN, ARSH, OTUB2, SERPINB4, DOCK4, DUSP10, LILRA2, SLC5A1, FOLR3, IL27, GCA, ERRFI1, EVA1A, SERTAD1, GABRP, CCNO, MDFI, CLEC4D, OLR1, PLA2G4D, FHL2, REG3A, FCN1, ELL2, KCNJ15, TNFRSF10C, OSBPL3, CSF3R, SULF2, TMEM229A, CREM, LPCAT1, FCGR3B, OPRD1, MUC1, TAPBPL, MUC17, MYDGF, FJX1, REG4, FIBCD1, WFDC12, FPR2, SOCS3, RHOD, SNPH, DRAM1, GLYATL1, AREG, PHLDA1, GPD1, LYPD1, XBP1, IL17F, PIM1, CCN4, NAMPT, NCF2, CYP27B1, ENTPD3, SLC11A1, PIM3, PYCR1, DEFB4A, DNAJB9, BMAL2, CLEC5A, NFKBIA, SERPINF2, HSP90B1, ARPC1B, VSIG1, ITGA6, STS, P4HA1, OAS3, SAA4, KRT23, GPR84, ALCAM, DNAAF3, SERPINA1, NEBL, NLRP12, AQP9, LSS, IL1A, ME1, FFAR3, CSRNP1, CLDN12, STC1, SEC11C, HSD3B7, PADI4, RAB5IF, SLC39A8, ABCA13, DUSP4, TRIM40, TRIB1, INSIG1, KRT80, OLAH, PGM2L1, HCAR2, ASPRV1, SLC39A6, ANGPTL4, IL6, PDIA4, SRPRB, TMEM132A, INSL4, TIMP1, MYOF, UBE2S, TPM4, LRG1, PPA1, GAD1, IL17C, ZG16B, FNDC3B, EPS8L1, FADS1, TLL2, CPEB4, DEGS1, DNAJC10, FAP, IL3RA, MLKL, GNA15, SLC2A1, CHI3L1, FCGR2A, MAP3K8, MYRFL, TFAP2C, MMP10, NPY2R, TNS4, F11, TM4SF20, DYSF, C1orf122, MUCL1, ATF3, TCIM, SLC5A8, SERPINB7, ADGRF1, REG1B, TFF2, MAD2L2, TRIM7, PPM1E, SQLE, KLK12, HCAR3, DCSTAMP, EPHB1, GJB3, S100A13, ADGRE2, SLC25A37, SLC35E4, OSM, NCALD, NUCB2, VSNL1, KYNU, PTGES, SEC14L1, CAPN11, CYBA, CCDC71L, ACOD1, SPCS2, GALNT6, CKAP4, SHH, TBXAS1, KAZN, FICD, CXCL1, L1TD1, HLA-G, PRDM1, IQANK1, JUNB, CSF3, FCN3, SLAMF9, MYEOV, KCNH7, SPRR1B, GIPR, COL7A1, KCNK9, INHBA, GLRX, FABP7, TMEM92, CHRM3, PIERCE2, PANX1, ENC1, CXCR2, TMEM45A, AGPAT4, GYG2, SERPINB5, OLFM4, SDF2L1, LRRC8E, CEMIP, SFTPA2, HILPDA, HSPA5, APOBEC3A, ADGRG6, ACHE, MFSD2A, CFAP251, SEC24D, CXCL6, PCSK9, TMC1, MSX2, CARD14, IL19, TM4SF1, TNFRSF11B, KCND3, IFFO2, ALDH3B2, PROK2, KRT6A, CEBPB, SYT12, IL1RAP, ACSL1, C11orf91, CLCN1, LILRB3, STRA6, LILRA6, C5AR1, RIPK2, WDR44, MPG, S100A7, FFAR2, PLA2G2A, TCIRG1, S100A2, KCNE3, S100A9, NOMO2, EPHA4, S100A8, GPX2, CEBPD, CALHM3, FLRT3, INPP1, CRISP3, TIGAR, RDH11, WNT2, PDZK1IP1, IRAK2, CT83, SLC16A14, PDF, RAB43, PFKFB4, ODC1, MOCOS, PLA2G3, RCN1, PPIB, FAM177B, TACSTD2, NECTIN4, KDELR3, CD274, ST3GAL4, GALNTL6, LILRB2, TCN1, ANXA1, TREML4, HERC6, FAM241A, LYPD6B, SLC9D1, EPHA2, CD300E, SLC16A3, ADGRE5, MUC5AC, SYNE4, RAET1E, ANXA5, CXCL8, CLEC4E, VSTM5, TMPRSS3, TMEM263, IL1B, EPGN, CLDN18, IRAK3, IER2, SERPINE1, SLC7A1, SMOX, HBEGF, TNIP3, MAFF, PLCXD1, PHTF1, HSD11B1, PITPNC1, SLC28A3, TNNT1, MAPKAPK2, TGM2, KLK10, EGFL6, PNP, SLC6A20, RARRES1, KCNJ4, TRADD, SLC26A4, SORD, ZPLD1, ADGRG3, WFDC5, RPL22L1, EXOC3L4, CEACAM3, MMP7, SERPINA3, ANXA2, GZMB, HYOU1, SKIL, IFI6, RRAS, CASP4, ADAMTS4, SELP, FOXQ1, GJB4, TNFRSF12A, SEMG1, GLUL, DNAH9, KCTD14, FHAD1, HIF1A, SLC4A11, PLA1A, PPIL1, SERPINE2, SLC40A1, DEFB4B, HSPA6, ITGA2, RNF183, ACP3, CREB5, IFNGR1, CMTM2, TREM1, CXCL5, SPINK4, XKR9, S100P, NFE2, CALU, EPB41L2, RPL39L, DENND3, LY6D, CD82, PRDX4, DUSP1, TMED3, SELE, KRT6B, SHB, ALPL, CXCL16, SLPI, IDO1, IVNS1ABP, SDR16C5, CEACAM4, IL36RN, EDEM1, PPBP, CD164L2, FUT8, IL11, SP6, DDIT4, RNF24, GLT1D1

Column: 41590_2024_1814_MOESM9_ESM.xlsx-green_Myeloid-Ensembl_ID
Genes (541): MYOF, PANX1, PLA2G4E, NCF2, NLRP12, PLLP, FHL2, IL19, GLT1D1, CXCL1, CSRNP1, WNT2, DDX60L, MMP10, TRIM47, HCAR3, PROK2, EXOC3L4, TMEM229A, SEC11C, KAZN, IFI27L2, SYNE4, SULF2, RNF24, LDLR, UBE2S, CHI3L1, GIPR, CEACAM4, WFDC5, SERPINB7, RPL39L, ADGRE2, KCND3, ANXA3, XKR9, IVNS1ABP, OSBPL3, EPGN, ADGRG3, SQLE, G0S2, ALCAM, C1orf122, PPIL1, SCRT2, CFAP251, GALNT2, LILRA5, ITGA6, WDR44, TBXAS1, TAPBPL, ERRFI1, LYPD6B, KCNJ4, CPEB4, MPG, TNFRSF12A, SRPRB, MUC1, VSTM5, GNA15, PLCXD1, CREM, DSG3, GALNTL6, OAS3, MAD2L2, PLEKHS1, SMOX, SLC2A1, SSR4, CXCL8, RDH11, FIBCD1, PRDM1, SPCS2, MYRFL, TRADD, OTUB2, MSX2, LYPD1, TFAP2C, SERPINA1, CLEC5A, PNP, VSNL1, ADGRF1, CLDN12, MMP25, ZG16B, SERPINB5, SERPINE1, MUC17, CYP27B1, NFKBIA, TRIM29, TIGAR, TNFAIP6, DCSTAMP, TFF2, LSS, ASS1, IRAK3, SFTPA2, CD274, TREML4, SMCO2, CARD6, PLAAT3, ALPL, MTHFD2, TM4SF1, ENTPD3, ADAMTS15, LAMC2, CALU, ARPC1B, SLC39A6, HIF1A, MET, ZMYND15, TRIM7, GJB4, GALNT6, GCA, TNS4, PADI4, IL6, EPHB1, LBP, FNDC3B, CTSB, ANKRD22, CCN4, PFKFB4, NCALD, NPY2R, IL3RA, SPINK4, ADGRE5, CALHM3, SERTAD1, ABCA13, CEMIP, PYCR1, TNFRSF11B, ENC1, IL22, DUSP5, SYT5, PLA2G4D, IL27, FPR2, S100A13, HSPA5, DENND3, FCAR, HSD3B7, PPBP, NAMPT, SLC39A8, SLC11A1, PHLDA2, HELZ2, MMP14, OLAH, SEMG1, JUNB, IL1A, INPP1, ALDOB, GPD1, GAD1, LILRA2, ALDH3B1, AQP9, IFI6, WFDC12, CHRM3, EGFL6, S100A7, PIM3, EVA1A, LRRC8A, CD82, ENTPD7, SLC16A14, VSIG1, TLR4, CARD14, ITGA2, AREG, LILRB3, SNPH, IER2, MDFI, REG1B, TMEM217, SLC40A1, XBP1, RCN1, CT83, SLC5A8, APOBEC3A, IQANK1, TMC1, CCDC60, GLUL, F11, LPCAT1, SLC9D1, RARRES1, DNAJC10, TRIM40, BMAL2, CD59, CEBPD, DNAAF3, IFFO2, C5AR1, KCNK9, FCN3, KCTD14, IL11, S100A9, MUC5AC, BIK, EDEM1, ANGPTL4, MANF, SP6, GYG2, PPIB, NEBL, TMPRSS3, DUSP1, KDELR3, KYNU, IFNGR1, CTSE, HYOU1, IL17C, TMEM263, FCN1, MMP3, UCN2, S100P, STARD4, EPS8L1, KCNJ15, INSL4, HCAR2, MAFF, FCGR2A, HAPLN3, DSG4, GLYATL1, SPHK1, CSF3, CREB5, GJB3, DRAM1, PITPNC1, KLK10, TMEM45A, TUBB2A, HLA-A, TMEM200A, FAP, INSIG1, EPB41L2, MYDGF, DOCK4, TGM2, OPRD1, PTGES, OR52K2, TNNT1, MAP3K8, PPA1, TCIM, CHAC1, BCL6, SEMG2, SLC28A3, DNAH9, ST3GAL4, CGREF1, CXCL16, PLA2G3, SEC24D, ME1, IRAK2, EREG, SAT1, HBEGF, REG1A, ADAMTS4, CASP4, PPM1E, ALDH3B2, CD300E, SDF2L1, ANXA5, CSF3R, SLPI, TLL2, TCN1, ZPLD1, ACSL1, FJX1, INHBA, PLA2G2A, SDR16C5, LRRC8E, KCNH7, TMEM92, GPX2, KRT80, CBR3, LATS2, CSF2, AHR, S100A2, PRUNE2, DGAT2, FAM20A, CCL24, TM4SF4, UNC13D, RAET1E, DEGS1, TACSTD2, OLFM4, PCSK1, HSPA6, DNAJB9, ITGAV, CCL20, IDO1, DEFB4B, STC1, GLRX, CKAP4, CYBA, LIPM, MAPKAPK2, KLK12, MMP1, CLCN1, TM4SF20, AP1S3, KCNE3, TIMP1, TECTB, ASRGL1, TMED3, FAM241A, CCNO, SERPINA3, CRISP3, CLDN18, PTGS2, SORD, EIF5A2, PFKFB3, PF4, CCDC167, CCDC170, SYT12, DUSP4, L1TD1, FICD, FABP7, HERC6, SERPINE2, RIPK2, RAB5IF, FADS1, SAA4, PDF, IL13RA2, PRDX4, MUCL1, NECTIN4, MROH6, RTN2, DNAJB11, SLAMF9, P4HA1, SELE, KRT6B, RPL22L1, SELP, PEA15, MYEOV, CXCR2, TNIP3, FFAR3, FPR1, CAPN11, MDK, PHTF1, SLC7A5, AZGP1, CLEC4D, IL17F, HSD11B1, PLA1A, GFUS, MCEMP1, ANXA2, DDIT4, ELL2, GPR84, LY6D, SEC14L1, ADGRG6, SLC7A1, FCGR3B, ASPRV1, CD164L2, S100A8, SETD7, PFKP, OSM, SHB, TMEM132A, NUCB2, AGPAT4, MFSD2A, LILRA6, PGM2L1, ANXA1, ACOD1, NFE2, MLKL, RAB43, SERPINB3, DYSF, HLA-G, MOCOS, ODC1, REG4, SHH, TFF1, KRT6A, MMP8, SCD, GRHL3, FAM177B, FHAD1, FUT8, CEACAM3, MGAT2, TNFRSF10C, SLC4A11, PCSK9, MMP7, RAB31, NME1, IL1RAP, MEFV, HILPDA, DUSP10, IL17A, IL36RN, STRA6, CXCL5, COL7A1, TCIRG1, RNF183, MID1IP1, SLC16A3, CXCL6, ACHE, EPHA2, FOLR3, SERPINF2, ATF3, GOLGA7B, FLRT3, SERPINB4, FBXO16, LILRB2, OLR1, TPM4, RHOD, SOCS3, C11orf91, PHLDA1, EPHA4, ITLN2, CEBPB, TREM1, TRIB1, GZMB, ACP3, CMTM2, GPR37, PIM1, PDIA4, ORM1, CRELD2, PDZK1IP1, AGBL4, CXCR1, DEFB4A, GPR42, SKIL, UNC5CL, LIPN, FOXQ1, SLC6A20, REG3A, APIP, KRT23, DCC, IL1B, RRAS, PIERCE2, CD44, CLEC4E, LYN, SLC5A1, SLC35E4, ARSH, LRG1, SLC25A37, SLC26A4, CSNK1A1L, STS, CCDC71L, GABRP, FFAR2, SPRR1B, S100A12, HSP90B1

Column: 41590_2024_1814_MOESM9_ESM.xlsx-greenyellow_ISG-Gene; 41590_2024_1814_MOESM9_ESM.xlsx-greenyellow_ISG-Ensembl_ID
Genes (146): RNF145, TAP2, ALDH1A2, UBE2L6, CARD16, APOL6, TPK1, WARS1, CASP10, HLA-C, PIK3R3, ERO1A, CFI, RTP4, CLDN14, SOCS1, RND1, ENKUR, IFIT2, DPY19L1, ZNFX1, ASPHD2, CXCL11, NMI, CDC25B, ZBP1, SGMS1, ABCA12, SLC25A48, CMPK2, C2CD4B, OAS2, C2, STAT2, CLDN1, ADAM9, RASGEF1B, DUOX2, C2CD4A, CXCL2, LPIN1, PARP14, XDH, LCN2, MATCAP2, LPGAT1, CLDN2, DMBT1, PSMB9, LIPG, CASP1, PARP9, SRD5A3, PLAUR, SACK1A, ARFGAP3, KRT17, HLA-E, CFB, MTCL1, ACKR4, TYMP, HLA-F, GRIN3A, IFI35, SERPINB8, APOL1, VWA1, CXCL3, GBP2, ADM, ZC3H12A, STAT1, RNF149, LAP3, GRHL1, PRSS22, B2M, BHLHE40, PI3, SAMD9L, CATSPERB, EPSTI1, SAA1, CDH3, FBXO6, GBP1, USP18, ISG20, C4BPB, SBNO2, TC2N, IFITM1, NCOA7, LYPD5, FCGR1A, LRP8, PSMB10, PSMB8, IRF1, SAMD9, STRIP2, TRIM69, DTX3L, KRT7, PLAAT4, SLCO4A1, OGFR, SLC7A11, GMPR, HLA-B, SAA2, BIRC3, VNN1, TMEM165, SPNS2, IFIT3, IL1RN, STOM, ETV7, IFIT5, APOL2, RNF213, DUOXA1, MX1, CASP5, DUOXA2, BACE2, TRAFD1, NOCT, CD55, NOS2, TMC5, C4BPA, IL7, YPEL2, ISG15, TAP1, FCGR3A, NFKBIZ, PDP1, GBP4, JAK2, KRT16, IL15RA, IL15

Column: 41590_2024_1814_MOESM9_ESM.xlsx-magenta-Gene; 41590_2024_1814_MOESM9_ESM.xlsx-magenta-Ensembl_ID
Genes (210): HSPE1, MSMO1, COX7B, TMEM256, BLVRB, TMEM106C, GCHFR, NDUFAB1, ENDOG, AGR2, CYB5A, NDUFS5, NDUFS6, RPS26, ELOB, PLEKHJ1, KGD4, AP1S1, VDAC2, MCRIP2, NDUFB9, NDUFB7, SPR, UQCR10, TMEM97, ATP5MF, SDHB, TBCC, COX6B1, MPC2, SLC50A1, FADD, RPS28, IFI27L1, ASL, HES6, DBI, TMEM54, DENND2A, CMAS, COX7A2, SEC61G, NDUFA12, CENPX, PYCARD, UQCRQ, BOLA2B, UBL5, GNPNAT1, SNRPF, ALKBH7, EIF6, IL18, SCAND1, FH, EIF5AL1, C1QBP, ROMO1, ATP5F1C, SERPINB1, SUCLG1, ETHE1, GSKIP, ATP5MK, SQOR, RPS29, IFI27, ZNG1A, NDUFC1, LDHA, RPL39, PRADC1, GHITM, PLEK2, UQCRC1, NDUFA2, CYP51A1, FAM162A, NDUFA3, UQCRFS1, MRPL14, MGST2, MYL12A, COX7C, RAB32, SMIM22, MRPL41, ATP5PB, JPT1, UQCRHL, PLIN3, TUBB4B, NUPR1, TMA7, MYL6, FGFBP1, CHMP5, COX6C, MSRB1, TST, POMP, ATP5MJ, HIGD1A, PDHA1, COQ3, PLBD1, GALE, HMGCL, NUDT8, RPL35, DCTPP1, MGST3, SBDS, ATP5IF1, DNAJC15, FUOM, COX4I1, DHRS7, TMSB10, NANS, COMTD1, MICOS13, VDAC1, COX5B, TWF2, COA3, PRDX5, RALB, ACAT2, NICOL1, BOLA3, C1orf53, H2AJ, RPS21, SNRPG, TIMM10, MTFP1, NDUFB10, TMSB4X, H2AC6, NDUFA6, TIMM8B, FBL, LRRC59, QDPR, ANTKMT, PRDX1, TSPO, MRPL35, CLTB, COX6A1, H4C11, MVD, ATP5ME, UQCRH, ECHS1, RPL13, RPS15, GON7, FAHD1, CIAO2B, LAMTOR4, MZT2A, SPINK1, NDUFB6, HPRT1, CCDC107, RPS27, RPL23A, MZT2B, DNPH1, TXNRD1, RPS4X, H1-2, MRPS33, CBR1, SMDT1, PMVK, ATP5MC1, PLGRKT, NDUFA1, MPC1, EBP, ETFA, IDI1, ATP5PD, CTSZ, BAK1, STEAP1, HINT1, TXN, PRELID1, FDFT1, OCIAD2, SLIRP, HMGCS1, SOD1, DUSP23, SERPINB6, NDUFB3, TXNDC17, HEBP2, CYC1, ATP5PF, NDUFB1, ID1, ATP5MC3, MTLN, DPM3, CIB1

Column: 41590_2024_1814_MOESM9_ESM.xlsx-pink-Gene
Genes (270): BAIAP2, CXCR3, SNRNP70, AMOTL2, NAA10, ATXN7L2, TMEM86B, SELENON, BCORL1, PODNL1, PFAS, MOB3A, TNK2, DLK2, NPHP4, SRRM2, CHKB, SSBP4, TNFSF12, SLC48A1, BOK, STING1, PLEKHA4, NDST2, PDE4A, CMTM1, BCAM, UBALD1, NUMBL, MAP2K3, G6PD, DENND4B, CCDC92, DGKZ, GRINA, SYVN1, LENG8, PPP1R9B, KLC2, FBF1, PHC2, ARAP3, PUSL1, CNPY3, MARK4, ANKRD13B, SPRY4, DUSP6, ZNF865, NFIC, GMIP, KDM6B, SMTN, BICDL1, FCHSD1, SLC38A12, KSR1, LRP3, RIN3, LCAT, IL18BP, ACD, SPINDOC, LIG1, PLXNA1, BBS5, EHD1, KIAA0930, DCAF15, SLC27A1, CDK4, AGRN, UNKL, CRTC2, MAP4K2, PTPN14, ENTREP3, FTSJ1, PPP1R15A, C16orf46, SKI, MAP3K10, LIMK1, ARSA, RRP12, FBXO41, ZNF319, IFITM3, TUBGCP6, MAPK8IP3, PRMT2IP, IRF7, ZFPM1, BAG3, LMF2, TLNRD1, SLC25A45, VPS9D1, CAD, PKN3, TMEM150A, SIX5, DBNDD1, CTC1, B4GALT3, TMEM109, MRPL38, TFE3, NBEAL2, TNS2, CTIF, EML3, ZBTB4, ARMC5, MTSS2, HM13, FBXO10, TCOF1, APOBEC3C, MIER2, ST6GALNAC4, TAPBP, PGGHG, NRSN2, TMEM214, EPHB4, ULK1, COTL1, PLD3, SLC29A1, AFAP1L2, NOL6, MYC, SLC25A22, ENAH, BCL9L, ZNF579, FAM89B, CITED4, GPC1, ZNF362, IL17RA, EPOR, SLC39A13, CLIP3, KCTD21, HDAC10, ZNF580, CD276, ARHGEF1, YPEL3, SNTA1, MFSD12, BTG2, LRRC61, ACTN1, INTS5, PLEKHB1, ADCY3, KLHL29, VEGFB, PRPF40B, LRRC14, CYBC1, CBL, SAMD10, KLHL21, FAAP100, HSPG2, MYBBP1A, ARHGEF19, TPSB2, TMEM259, DENND6B, POLR1G, ELL, FAM193B, CNN2, AKNA, ARFGAP1, NAA80, PYCR3, CPNE5, ADCY4, LTBP3, IDUA, SLC4A2, BCL3, HID1, FASN, SHISA5, PLEKHH3, ZNRD2, ADISSP, SLC29A3, LZTS2, ZYX, WDR24, CCDC106, NHERF2, CDIP1, PLK3, ZNF296, BRD3OS, PIEZO1, PIAS3, PREB, PPRC1, NINJ1, S100A11, TBC1D24, AHDC1, SLC26A11, TMEM184B, C1QTNF1, TCF3, NOTCH2, FAM53C, CDC42EP2, SMYD5, TMEM161A, PORCN, ZBTB9, BATF2, SUFU, PTK2B, RAMP2, AGTRAP, CENPT, CBX4, NRM, DBF4B, VSIR, TFEB, DDX51, RAI1, ZDHHC8, SYNGAP1, RALGDS, FOXRED2, USP35, MYADM, RARG, IMPDH1, LZTS3, ABCD1, H6PD, PEAR1, SEMA6C, DDX39B, IKZF4, TRABD, U2AF1L4, ATF5, AGAP3, TEAD2, ZFP36, HEXD, FAM110A, IDS, NCDN, CFAP157, ABHD16B, IPO4, NPRL3, NPEPL1, TEKTIP1, PKM, QSOX2, VAT1

Column: 41590_2024_1814_MOESM9_ESM.xlsx-pink-Ensembl_ID
Genes (269): MYBBP1A, NDST2, CDK4, AKNA, TMEM109, HDAC10, PRPF40B, CNPY3, AGAP3, VPS9D1, CENPT, PDE4A, UBALD1, DBF4B, ARHGEF19, ABHD16B, SYNGAP1, PPP1R9B, FBF1, AGRN, PFAS, ELL, SMYD5, MYADM, CTC1, KDM6B, ATF5, ACTN1, CRTC2, NCDN, BAG3, ULK1, TMEM214, KLHL29, KLC2, CPNE5, NPHP4, VEGFB, VAT1, LZTS3, LENG8, NUMBL, ACD, AHDC1, BCL9L, MFSD12, TNFSF12, ZNRD2, SUFU, SLC48A1, TFEB, TPSB2, DBNDD1, NRM, NPRL3, RAI1, DGKZ, RARG, ZNF865, ZDHHC8, DUSP6, ARHGEF1, ZBTB9, TCF3, FAM89B, CAD, CITED4, MOB3A, CLIP3, EPHB4, RAMP2, BICDL1, KLHL21, CBX4, CXCR3, PGGHG, IKZF4, SIX5, SLC25A22, IDUA, PREB, SYVN1, APOBEC3C, BAIAP2, MTSS2, ADCY3, RALGDS, TMEM86B, NINJ1, FOXRED2, PRMT2IP, TMEM161A, ZNF362, SKI, LTBP3, UNKL, DDX51, COTL1, VSIR, AGTRAP, ATXN7L2, TAPBP, GMIP, C1QTNF1, TMEM184B, PORCN, MARK4, BOK, GRINA, ZFPM1, LMF2, KIAA0930, POLR1G, BRD3OS, NOL6, SELENON, INTS5, SEMA6C, CBL, FBXO10, KSR1, SRRM2, TBC1D24, C16orf46, CTIF, FAAP100, PKN3, IFITM3, DDX39B, SLC38A12, NAA80, SPRY4, PLD3, TFE3, SAMD10, PPRC1, PLXNA1, NFIC, H6PD, CNN2, ENAH, PPP1R15A, PYCR3, SNRNP70, MAP4K2, PODNL1, S100A11, MAP3K10, IMPDH1, PLEKHB1, GPC1, TNS2, IDS, PLEKHH3, CYBC1, MIER2, QSOX2, FASN, FAM193B, ARAP3, CCDC92, AFAP1L2, RRP12, TEKTIP1, B4GALT3, G6PD, SLC29A1, PTK2B, EHD1, FAM53C, ADCY4, CDC42EP2, PTPN14, PEAR1, IL17RA, IL18BP, SLC27A1, PUSL1, PIEZO1, FCHSD1, ST6GALNAC4, HID1, BCL3, BTG2, MYC, BCAM, SLC25A45, ABCD1, ZNF296, CDIP1, EPOR, MAP2K3, DLK2, BATF2, NRSN2, CFAP157, ENTREP3, DENND4B, BBS5, SHISA5, TNK2, STING1, PKM, USP35, PLEKHA4, ARMC5, NOTCH2, NHERF2, IRF7, ADISSP, HM13, FTSJ1, TMEM259, LIG1, SLC26A11, TRABD, CMTM1, SNTA1, RIN3, LRRC61, TUBGCP6, IPO4, ARSA, YPEL3, MRPL38, MAPK8IP3, SLC39A13, EML3, SMTN, NAA10, LZTS2, SLC29A3, BCORL1, TEAD2, SSBP4, PLK3, PHC2, ZBTB4, CCDC106, TMEM150A, LRRC14, SPINDOC, ZNF319, U2AF1L4, CD276, DCAF15, CHKB, ZNF579, ZNF580, LRP3, ANKRD13B, WDR24, ZYX, KCTD21, FBXO41, AMOTL2, FAM110A, NBEAL2, HSPG2, HEXD, PIAS3, LIMK1, SLC4A2, ARFGAP1, TCOF1, LCAT, DENND6B, ZFP36, TLNRD1
